Paper: PMC3085580
Source: Rummagene, which extracts columns of genes from supplementary tables. Genes are given as human symbols even where the study used another organism, and not in the table's order.

Column: v1.xml-Table_1-Conditioning_Region
Genes (8): DAB2IP, HNF1B, EHBP1, MSMB, CTBP2, EEFSEC, JAZF1, MYEOV
